Paper: PMC7838281 (part 2 of 3)
Gene lists read by software from the paper's tables and supplementary files (Rummagene). Names were converted to human gene symbols, whatever the organism studied; row order is not kept.

Column: 41598_2021_81933_MOESM4_ESM.xlsx-DE_genes_-_upregulated-Unnamed_1
Caption: Supplementary Table 2
Genes (1429): A2M, ABCC4, ABCD2, ABHD10, ABLIM1, ABLIM3, ACACA, ACAT2, ACHE, ACLY, ACO2, ACOT7, ACOT9, ACSL4, ACSS2, ACTB, ACVRL1, ADAM11, ADAM22, ADAM23, ADAM9, ADAMTS2, ADAMTS9, ADCY7, ADCY8, ADCYAP1, ADGRG2, ADGRG6, ADGRL4, AEBP1, AFF1, AHNAK, AHNAK2, AK4, AK7, AKAP12, AKAP13, AKAP19, AKAP6, ALCAM, ALDH1A1, ALDH1L2, ALDOC, ALK, ALPK3, AMER2, AMIGO2, AMOTL2, ANK2, ANKRD1, ANKRD29, ANKS1A, ANLN, ANO3, ANO5, ANO6, ANP32E, ANPEP, ANTXR2, ANXA1, ANXA11, ANXA2, ANXA5, ANXA6, AP3D1, APBA1, APEH, APMAP, APOL2, APP, ARAP3, ARF3, ARFGEF2, ARFGEF3, ARG2, ARHGAP18, ARHGAP21, ARHGAP22, ARHGAP24, ARHGAP28, ARHGAP29, ARHGAP31, ARHGAP6, ARHGDIA, ARHGDIB, ARHGEF28, ARHGEF9, ARID5B, ARL1, ARL4C, ARL6IP5, ARL8A, ARL8B, ARMCX1, ARMCX6, ARPP19, ART4, ASAP3, ASB13, ASIC2, ASPM, ASS1, ASTN2, ATAD2, ATG9B, ATL1, ATOH8, ATP13A2, ATP2A2, ATP2B2, ATP2B4, ATP5F1B, ATP5PB, ATP6V0E2, ATP6V1A, ATP6V1C1, ATP6V1E1, ATP6V1F, ATP8A2, AXL, B2M, B3GALNT1, B3GNT2, B4GALT5, B4GAT1, BACE1, BACE2, BAD, BAG1, BAG3, BAMBI, BAP1, BCAP31, BCAT1, BCL2L1, BCL2L13, BCL3, BCL6, BDH1, BEND6, BEX1, BEX2, BEX3, BGN, BLMH, BLOC1S6, BLTP1, BMP6, BNC1, BNIP3, BOK, BORCS6, BPGM, BTBD6, BTBD8, BTBD9, BTN3A1, C19orf12, C1orf216, C2CD2, C9orf72, CACHD1, CADPS2, CALCRL, CALD1, CALM1, CALM3, CALR, CALU, CALY, CAMK2D, CAND2, CANX, CAP1, CAPN1, CAPN2, CAPNS1, CAPZB, CARD11, CARD6, CASK, CASKIN1, CAST, CAV1, CAVIN1, CAVIN2, CBFB, CCDC184, CCDC50, CCDC74A, CCDC85A, CCN1, CCN2, CCN3, CCNA1, CCND1, CCND2, CCSER2, CCT5, CCT7, CD109, CD151, CD36, CD47, CD59, CD63, CD81, CD9, CD93, CDC42BPA, CDC50A, CDCA7L, CDH10, CDH5, CDHR1, CDK6, CDKN1A, CDKN2D, CDS2, CENPE, CENPF, CENPI, CETN2, CFL1, CFL2, CGNL1, CHAC1, CHGB, CHP1, CHRM2, CHRM3, CHRNA6, CHRNB2, CHST3, CIC, CISD2, CLCN3, CLCN6, CLEC14A, CLIC1, CLMP, CLSTN3, CLTA, CLTC, CLU, CMAS, CNN2, CNN3, CNNM2, CNST, CNTN1, CNTNAP1, CNTNAP5, COL13A1, COL4A1, COL4A2, COL5A1, COL8A1, COPB2, COPG1, COPS6, COPS7A, CORO1B, CORO2A, COX5B, CPLX2, CPNE9, CPT1A, CPT2, CPVL, CRELD1, CRISPLD2, CRTAC1, CRTAP, CRYBG3, CRYZ, CSRP1, CSRP2, CST3, CTDSP2, CTNND2, CTSL, CYB561, CYB5B, CYB5R3, CYCS, CYGB, CYP1A1, CYP2S1, CYTH3, DAB2, DAB2IP, DACT1, DBI, DCAF11, DCAF7, DCBLD1, DCLK1, DCTD, DDB1, DDX49, DEPP1, DGKI, DGKK, DHCR24, DHCR7, DHRS2, DHRS7, DIXDC1, DKK3, DLAT, DLC1, DLG1, DMTN, DNAJA4, DNAJB4, DNAJB9, DNAJC12, DNAJC3, DNAJC6, DNER, DNM1L, DOC2B, DOCK1, DOCK10, DOCK5, DOCK6, DOCK9, DOK4, DOK6, DPH3, DPP3, DSG2, DTX1, DUSP22, DUSP26, DYNC1H1, DYNC1I1, DYNLL1, DYNLT3, DYSF, E2F3, EBP, ECE1, ECEL1, ECHS1, EDIL3, EDN1, EEIG2, EFEMP1, EGFL7, EHBP1, EHD2, EHD3, EHD4, EIF2AK2, EIF4G1, EIF5AL1, ELK3, ELOVL4, ELOVL5, ELOVL6, EMC7, EMILIN3, EMP1, ENC1, ENDOD1, ENG, ENO1, ENO2, ENOPH1, ENPP5, ENSA, ENTPD4, EPAS1, EPB41L1, EPB41L3, EPDR1, EPHA6, EPHA8, EPHB4, EPRS1, EPS15, ERG, ERG28, ERGIC1, ESM1, ESYT1, ETS1, ETV4, ETV6, F2RL2, FABP3, FADS1, FADS2, FAIM2, FAM114A1, FAM199X, FAM219A, FAM234B, FAR2, FASN, FAT3, FBN2, FBXW7, FCHSD1, FDFT1, FDPS, FGF12, FGF13, FKBP4, FKBP5, FKBP8, FKBP9, FLII, FLNC, FLOT1, FLOT2, FLT1, FN1, FNDC3B, FNDC4, FOXC1, FRMD3, FRMPD4, FSTL1, FURIN, FUT1, FYCO1, FZD4, G6PD, GABBR1, GABRA2, GABRG2, GALNT1, GALNT13, GALNT14, GALNT17, GALNT18, GAPDH, GARS1, GAS2L3, GASK1B, GATA2, GBA2, GBE1, GBP2, GCAT, GCH1, GDE1, GGH, GHITM, GIMAP4, GJA1, GLO1, GLRA2, GLRA3, GLRX, GNAL, GNB2, GNB4, GNG11, GNG12, GNG3, GNS, GOT1, GOT2, GPD1L, GPD2, GPI, GPR26, GPR37, GPR83, GPR85, GPRASP2, GPRC5C, GPRIN2, GPX1, GPX3, GRIA1, GRIK1, GRIN1, GRIP1, GRM7, GRN, GSTM3, GSTP1, GTF3A, GUCY1B1, GYG1, H1-5, HABP4, HADHA, HBP1, HDAC6, HEBP2, HEG1, HERC2, HES6, HHIP, HINT1, HK1, HLA-A, HLA-B, HLA-C, HLA-E, HMCN1, HMGA2, HMGCR, HMGCS1, HMOX1, HOXD1, HPRT1, HPS1, HS3ST2, HS3ST3B1, HS3ST4, HS3ST5, HS6ST1, HSD17B12, HSD17B4, HSD17B7, HSP90AA1, HSP90AB1, HSP90B1, HSPA4, HSPA4L, HSPA5, HSPA8, HSPB1, HSPB8, HSPG2, HTATIP2, HTR1E, HTR5A, HTRA1, HTT, HYCC1, HYOU1, IARS1, IARS2, ICAM1, ICAM2, ID1, ID3, IDH1, IDH2, IDI1, IDS, IFI16, IFNAR1, IGFBP4, IGFBP5, IGFBP7, IGLON5, IKZF2, IL13RA1, IL1R1, IL1RAP, IL33R, IL6ST, ILF2, ILK, IMPDH1, INF2, INHBA, INSIG1, IQSEC1, IRAK1, IRF6, IRS2, IRX6, ITGA2, ITGA5, ITGA6, ITGA9, ITGAV, ITGB1, ITGB3, ITGB5, ITM2B, ITM2C, ITPR1, ITPR2, ITPR3, ITPRIPL2, JAG1, JAK1, JCAD, JHY, JUP, KARS1, KCNA2, KCNC2, KCNC4, KCNH6, KCNJ6, KCNJ9, KCNT1, KCTD16, KDR, KHNYN, KIAA0513, KIAA1671, KIF13A, KIF1A, KIF21A, KIF3C, KIF5A, KIFBP, KITLG, KLHDC8A, KLHL14, KPNA2, KRT7, KTN1, L1CAM, LACC1, LAMA4, LAMB1, LAMB2, LAMP1, LAMP2, LANCL3, LAPTM4A, LARP1, LDHA, LDLR, LGALS1, LGALS3BP, LGALS8, LGI2, LGI3, LGMN, LHFPL6, LIFR, LIMCH1, LIMK1, LIN7A, LIPA, LIPG, LITAF, LIX1, LMO4, LNPEP, LNPK, LOX, LOXL2, LPCAT2, LPP, LRATD1, LRIG1, LRP10, LRRC32, LRRC8A, LRRN1, LSS, LTBP1, LTBP2, LTBR, LUZP1, LUZP2, LY6H, LYL1, LYNX1, LYPD1, MADD, MAF, MAGED1, MAGEE1, MAML2, MANEAL, MANF, MAP1A, MAP1B, MAP1LC3A, MAP2K4, MAP7, MAP7D2, MAPRE2, MARCHF11, MARK1, MARVELD1, MAZ, MBLAC2, MBOAT7, MCAM, MCFD2, MCTP1, MCUB, MDH1, MDH2, ME1, MECOM, MEF2C, MEIS2, MET, MFN2, MFNG, MGAT4A, MGAT4B, MGLL, MGP, MGST1, MID1IP1, MKI67, MKX, MLF2, MLLT11, MMAB, MMD, MMP1, MMP10, MMP14, MMP16, MMP2, MMRN1, MMRN2, MMUT, MNMIP1, MOAP1, MOCS2, MORN4, MPC2, MPV17L2, MPZL1, MRPS15, MSMO1, MSN, MTA3, MTAP, MTARC2, MTCH1, MTCH2, MTFR1, MTHFD1, MTHFD2, MTIF2, MTMR2, MTMR6, MTUS1, MUC3A, MVD, MVK, MVP, MX1, MYD88, MYH9, MYL12A, MYL12B, MYL6, MYLK, MYO10, MYO1C, MYO1E, MYO5A, MYO5B, MYOF, MYPN, NABP1, NACC2, NALCN, NANS, NAP1L2, NAP1L3, NAP1L5, NAPB, NARS1, NAV3, NCALD, NCDN, NCOA7, NCR3LG1, NCS1, NDRG4, NDST4, NDUFA12, NDUFB5, NDUFS2, NECAB1, NEDD9, NEFH, NEFL, NEFM, NEIL2, NEK7, NENF, NEUROG2, NFAM1, NFE2L1, NHERF1, NHSL2, NID1, NIPA1, NIPAL2, NIPAL3, NIPSNAP3B, NKAIN2, NLK, NMT1, NOMO1, NOS3, NOTCH1, NOTCH2, NPAS2, NPC1, NPM2, NPTX2, NQO1, NR2F2, NRCAM, NRDC, NRG1, NRIP3, NRN1, NRP1, NRP2, NRSN2, NRXN3, NSD1, NSDHL, NSF, NT5DC1, NT5E, NTNG2, NTS, NUCB1, NUDT16, NXPE3, OAT, OAZ1, OBSL1, OCIAD2, ODAD2, OGDH, OLFM1, OPA1, OPCML, OS9, OSBPL10, OSBPL8, OSBPL9, OSGIN2, OSTC, OXCT1, P2RX3, PAFAH1B2, PAG1, PAK1, PALMD, PAM, PANK1, PANK3, PAPSS2, PAQR7, PARK7, PARM1, PARP4, PARVA, PARVB, PBXIP1, PC, PCDH11X, PCDH11Y, PCLO, PCOLCE2, PCSK1N, PCSK2, PCYOX1, PCYOX1L, PCYT1B, PCYT2, PDE10A, PDE4B, PDE4DIP, PDGFB, PDHB, PDIA3, PDIA4, PDIA6, PDK3, PDLIM4, PDLIM5, PEA15, PEAR1, PEBP1, PECAM1, PELI2, PER3, PEX5L, PFN1, PGAP4, PGD, PGF, PGK1, PGM1, PGP, PGRMC1, PHACTR2, PHF11, PHLDA3, PHYHIP, PID1, PIEZO1, PIEZO2, PIK3IP1, PIP4P1, PIP5K1B, PIR, PIRT, PITPNA, PITPNC1, PITPNM1, PJA2, PKIB, PKM, PLA2R1, PLAAT3, PLBD2, PLCB2, PLCXD2, PLD1, PLD3, PLD5, PLEKHB2, PLEKHD1, PLEKHF1, PLEKHM2, PLEKHM3, PLOD1, PLOD2, PLPPR1, PLS3, PLXDC2, PLXNA4, PLXND1, PMP22, PMVK, PNMA1, PNMA2, PNMA3, PNMA8A, PNP, PNPLA3, PNPLA6, PNPLA8, PODXL, POU4F2, PPARGC1A, PPFIA2, PPFIBP1, PPIA, PPIB, PPP1CA, PPP1R11, PPP1R16B, PPP1R1A, PPP1R1C, PPP1R3B, PPP1R3D, PPP1R7, PRCP, PRDX1, PRDX2, PRDX5, PREPL, PREX2, PRKACB, PRKAR1A, PRKAR1B, PRKAR2A, PRKCA, PRKCD, PRKCZ, PRKD3, PRNP, PROCR, PROS1, PRPH, PRPS1, PRRG3, PRUNE2, PRXL2A, PSD4, PSMA4, PSMC2, PSMD1, PSMD14, PSMD2, PSMD7, PSMD8, PTCH1, PTGER3, PTGES3, PTGS1, PTGS2, PTH1R, PTN, PTPA, PTPN1, PTPN14, PTPRN, PTPRN2, PTX3, PVR, PYGB, QDPR, RAB11A, RAB11FIP2, RAB15, RAB29, RAB32, RAB33A, RAB3A, RAB3B, RAB3IP, RAB5A, RAB5B, RAB6A, RAB7A, RABGGTA, RADX, RALBP1, RANGAP1, RAP1GAP, RAP1GDS1, RAPGEF1, RAPGEF2, RAPGEF4, RASEF, RASL11B, RASSF3, RASSF5, RBM3, RCAN2, RCAN3, RCN1, RDH11, REEP1, REEP5, REST, RET, RETREG1, RETREG2, REXO2, RFK, RFTN1, RGS16, RGS3, RGS5, RGS7BP, RGS8, RHOA, RHOB, RHOC, RHOJ, RHOQ, RHOU, RIMKLA, RIMS3, RIOX2, RNASEL, RNF11, RNF125, RNF144B, RNF187, RNF213, RNF41, RNF7, ROBO4, RPH3A, RPN1, RPN2, RPP25, RPS6KA2, RRAGA, RRBP1, RREB1, RRM2B, RTL5, RTN1, RTN4, RUBCN, RUSC1, RWDD1, S100A10, S100A11, S100A16, S100A6, S1PR1, S1PR3, SAMD11, SAMD9, SAMHD1, SASH1, SAT1, SBDS, SBNO2, SC5D, SCAMP5, SCARA3, SCARB2, SCD, SCG2, SCG3, SCG5, SCN7A, SCN9A, SCOC, SCP2, SCRG1, SCRN1, SCUBE1, SDCBP, SDK2, SEC24D, SELENOI, SEMA3F, SEMA4A, SEMA4F, SERINC3, SERPINB1, SERPINB6, SERPINB9, SERPINE1, SERPINE2, SERPINH1, SF3B2, SFRP1, SFT2D2, SFXN3, SGCD, SGK1, SGSM1, SH3BGRL2, SH3BP4, SH3D19, SHANK2, SHC1, SHC3, SHC4, SHE, SHISA2, SHISA5, SHISAL1, SHKBP1, SHROOM4, SIGMAR1, SIPA1L1, SIRPA, SKOR2, SLC16A2, SLC16A3, SLC17A6, SLC1A5, SLC22A17, SLC25A1, SLC25A13, SLC25A15, SLC25A23, SLC25A3, SLC25A44, SLC25A5, SLC29A1, SLC2A13, SLC2A3, SLC2A6, SLC35F3, SLC36A1, SLC36A4, SLC38A2, SLC39A7, SLC4A4, SLC67A1, SLC6A15, SLC6A17, SLC6A6, SLC7A1, SLC7A11, SLC7A2, SLC7A5, SLC7A8, SLC9A1, SLC9A6, SLC9B2, SLFN11, SLFN5, SLITRK3, SMAD6, SMAD9, SMARCA2, SMIM10L1, SMIM10L2A, SMIM10L2B, SMPD1, SNAP23, SNAP25, SNAP91, SNCA, SNCG, SNTB2, SNTG1, SNX10, SNX17, SOBP, SOCS3, SOCS4, SOD1, SORCS1, SP100, SPAG1, SPARC, SPATA20, SPCS3, SPHK2, SPMIP5, SPOCK1, SPOCK2, SPRED1, SPRED3, SPRING1, SPRN, SPRY2, SPTBN1, SPTLC2, SQLE, SREBF2, SRGAP2, SRGN, ST6GAL1, ST8SIA1, STAB1, STARD4, STAT1, STAT3, STAT6, STEAP3, STK24, STN1, STOM, STXBP1, STYK1, SULT1B1, SUSD1, SUSD5, SV2A, SV2B, SV2C, SYAP1, SYNC, SYNE1, SYNJ2, SYNPO, SYP, SYT1, SYT11, SYT2, SYT9, SYTL5, TANC1, TAP1, TAPBP, TBC1D4, TBCA, TCF4, TCTA, TDRKH, TEK, TFPI, TFPI2, TGFB1, TGFBI, TGFBR2, TGM2, THBS1, THY1, TICRR, TIE1, TIMELESS, TIMM10B, TIMM17A, TIMP1, TINAGL1, TIPE3, TKT, TLL1, TLN1, TLNRD1, TLR4, TM4SF1, TM7SF2, TMBIM1, TMCC2, TMED3, TMED5, TMED8, TMEM117, TMEM120A, TMEM123, TMEM132B, TMEM132D, TMEM132E, TMEM151A, TMEM169, TMEM170B, TMEM176B, TMEM200C, TMEM233, TMEM245, TMEM35A, TMEM47, TMEM59L, TMEM65, TMEM70, TMEM97, TMOD2, TMSB4X, TMTC1, TNFAIP1, TNFAIP8, TNFRSF10B, TNFRSF10D, TNFRSF1A, TNFRSF9, TNIP1, TNR, TOMM40L, TOP2A, TP53I3, TP53INP2, TPD52, TPGS2, TPI1, TPM2, TPPP3, TPRG1L, TRAF7, TRAK2, TRH, TRIL, TRIM2, TRIM21, TRIM25, TRIM5, TRIM58, TRIM69, TRIP10, TRNP1, TRPC5, TRPM6, TRPM8, TRPV2, TSC22D3, TSPAN13, TSPAN14, TSPAN5, TSPAN9, TTC39A, TTC9, TTL, TUBA1A, TUBA1B, TUBA1C, TUBA4A, TUBB4A, TUBB4B, TUBB6, TXNRD1, TYRO3, UAP1L1, UBASH3B, UBQLN1, UCHL1, UCP2, UHMK1, UNC13A, UNC13B, UNC5B, UNC5C, UNC5D, UQCRC1, UQCRQ, USP14, USP32, USP35, USP5, UST, UTRN, UTS2B, VAMP1, VAMP4, VARS1, VAT1, VAT1L, VCP, VDAC3, VEGFB, VEPH1, VIM, VPS35, VSNL1, VWA1, VWA5A, VWC2L, VWF, WARS1, WASF3, WIPF3, WIPI1, WSB2, WWTR1, XK, XPOT, YAP1, YARS1, YBX3, YWHAB, YWHAH, ZC3HAV1, ZCCHC12, ZDHHC23, ZDHHC9, ZFHX3, ZMAT3, ZNF469, ZNF521, ZNF804A, ZNF853, ZPR1

Column: 41598_2021_81933_MOESM4_ESM.xlsx-DE_genes_-_upregulated-Unnamed_2
Caption: Supplementary Table 2
Genes (1430): A2M, ABCC4, ABCD2, ABHD10, ABLIM1, ABLIM3, ACACA, ACAT2, ACHE, ACLY, ACO2, ACOT7, ACOT9, ACSL4, ACSS2, ACTB, ACVRL1, ADAM11, ADAM22, ADAM23, ADAM9, ADAMTS2, ADAMTS9, ADCY7, ADCY8, ADCYAP1, ADGRG2, ADGRG6, ADGRL4, AEBP1, AFF1, AHNAK, AHNAK2, AK4, AK7, AKAP12, AKAP13, AKAP19, AKAP6, ALCAM, ALDH1A1, ALDH1L2, ALDOC, ALK, ALPK3, AMER2, AMIGO2, AMOTL2, ANK2, ANKRD1, ANKRD29, ANKS1A, ANLN, ANO3, ANO5, ANO6, ANP32E, ANPEP, ANTXR2, ANXA1, ANXA11, ANXA2, ANXA5, ANXA6, AP3D1, APBA1, APEH, APMAP, APOL2, APP, ARAP3, ARF3, ARFGEF2, ARFGEF3, ARG2, ARHGAP18, ARHGAP21, ARHGAP22, ARHGAP24, ARHGAP28, ARHGAP29, ARHGAP31, ARHGAP6, ARHGDIA, ARHGDIB, ARHGEF28, ARHGEF9, ARID5B, ARL1, ARL4C, ARL6IP5, ARL8A, ARL8B, ARMCX1, ARMCX6, ARPP19, ART4, ASAP3, ASB13, ASIC2, ASPM, ASS1, ASTN2, ATAD2, ATG9B, ATL1, ATOH8, ATP13A2, ATP2A2, ATP2B2, ATP2B4, ATP5F1B, ATP5PB, ATP6V0E2, ATP6V1A, ATP6V1C1, ATP6V1E1, ATP6V1F, ATP8A2, AXL, B2M, B3GALNT1, B3GNT2, B4GALT5, B4GAT1, BACE1, BACE2, BAD, BAG1, BAG3, BAMBI, BAP1, BCAP31, BCAT1, BCL2L1, BCL2L13, BCL3, BCL6, BDH1, BEND6, BEX1, BEX2, BEX3, BGN, BLMH, BLOC1S6, BLTP1, BMP6, BNC1, BNIP3, BOK, BORCS6, BPGM, BTBD6, BTBD8, BTBD9, BTN3A1, C19orf12, C1orf216, C2CD2, C9orf72, CACHD1, CADPS2, CALCRL, CALD1, CALM1, CALM3, CALR, CALU, CALY, CAMK2D, CAND2, CANX, CAP1, CAPN1, CAPN2, CAPNS1, CAPZB, CARD11, CARD6, CASK, CASKIN1, CAST, CAV1, CAVIN1, CAVIN2, CBFB, CCDC184, CCDC50, CCDC74A, CCDC85A, CCN1, CCN2, CCNA1, CCND1, CCND2, CCSER2, CCT5, CCT7, CD109, CD151, CD36, CD47, CD59, CD63, CD81, CD9, CD93, CDC42BPA, CDC50A, CDCA7L, CDH10, CDH5, CDHR1, CDK6, CDKN1A, CDKN2D, CDS2, CENPE, CENPF, CENPI, CETN2, CFL1, CFL2, CGNL1, CHAC1, CHGB, CHP1, CHRM2, CHRM3, CHRNA6, CHRNB2, CHST3, CIC, CISD2, CLCN3, CLCN6, CLEC14A, CLIC1, CLMP, CLSTN3, CLTA, CLTC, CLU, CMAS, CNN2, CNN3, CNNM2, CNST, CNTN1, CNTNAP1, CNTNAP5, COL13A1, COL4A1, COL4A2, COL5A1, COL8A1, COPB2, COPG1, COPS6, COPS7A, CORO1B, CORO2A, COX5B, CPLX2, CPNE9, CPT1A, CPT2, CPVL, CRELD1, CRISPLD2, CRTAC1, CRTAP, CRYBG3, CRYZ, CSRP1, CSRP2, CST3, CTDSP2, CTNND2, CTSL, CYB561, CYB5B, CYB5R3, CYCS, CYGB, CYP1A1, CYP2S1, CYTH3, DAB2, DAB2IP, DACT1, DBI, DCAF11, DCAF7, DCBLD1, DCLK1, DCTD, DDB1, DDX49, DEPP1, DGKI, DGKK, DHCR24, DHCR7, DHRS2, DHRS7, DIXDC1, DKK3, DLAT, DLC1, DLG1, DMTN, DNAJA4, DNAJB4, DNAJB9, DNAJC12, DNAJC3, DNAJC6, DNER, DNM1L, DOC2B, DOCK1, DOCK10, DOCK5, DOCK6, DOCK9, DOK4, DOK6, DPH3, DPP3, DSG2, DTX1, DUSP22, DUSP26, DYNC1H1, DYNC1I1, DYNLL1, DYNLT3, DYSF, E2F3, EBP, ECE1, ECEL1, ECHS1, EDIL3, EDN1, EEIG2, EFEMP1, EGFL7, EHBP1, EHD2, EHD3, EHD4, EIF2AK2, EIF4G1, EIF5AL1, ELK3, ELOVL4, ELOVL5, ELOVL6, EMC7, EMILIN3, EMP1, ENC1, ENDOD1, ENG, ENO1, ENO2, ENOPH1, ENPP5, ENSA, ENTPD4, EPAS1, EPB41L1, EPB41L3, EPDR1, EPHA6, EPHA8, EPHB4, EPRS1, EPS15, ERG, ERG28, ERGIC1, ESM1, ESYT1, ETS1, ETV4, ETV6, F2RL2, FABP3, FADS1, FADS2, FAIM2, FAM114A1, FAM199X, FAM219A, FAM234B, FAR2, FASN, FAT3, FBN2, FBXW7, FCHSD1, FDFT1, FDPS, FGF12, FGF13, FKBP4, FKBP5, FKBP8, FKBP9, FLII, FLNC, FLOT1, FLOT2, FLT1, FN1, FNDC3B, FNDC4, FOXC1, FRMD3, FRMPD4, FSTL1, FURIN, FUT1, FYCO1, FZD4, G6PD, GABBR1, GABRA2, GABRG2, GALNT1, GALNT13, GALNT14, GALNT17, GALNT18, GAPDH, GAS2L3, GASK1B, GATA2, GBA2, GBE1, GBP2, GCAT, GCH1, GDE1, GGH, GHITM, GIMAP4, GJA1, GLO1, GLRA2, GLRA3, GLRX, GNAL, GNB2, GNB4, GNG11, GNG12, GNG3, GNS, GOT1, GOT2, GPD1L, GPD2, GPI, GPR26, GPR37, GPR83, GPR85, GPRASP2, GPRC5C, GPRIN2, GPX1, GPX3, GRIA1, GRIK1, GRIN1, GRIP1, GRM7, GRN, GSTM3, GSTP1, GTF3A, GUCY1B1, GYG1, H1-5, HABP4, HADHA, HBP1, HDAC6, HEBP2, HEG1, HERC2, HES6, HHIP, HINT1, HK1, HLA-A, HLA-B, HLA-C, HLA-E, HMCN1, HMGA2, HMGCR, HMGCS1, HMOX1, HOXD1, HPRT1, HPS1, HS3ST2, HS3ST3B1, HS3ST4, HS3ST5, HS6ST1, HSD17B12, HSD17B4, HSD17B7, HSP90AA1, HSP90AB1, HSP90B1, HSPA4, HSPA4L, HSPA5, HSPA8, HSPB1, HSPB8, HSPG2, HTATIP2, HTR1E, HTR5A, HTRA1, HTT, HYCC1, HYOU1, IARS1, IARS2, ICAM1, ICAM2, ID1, ID3, IDH1, IDH2, IDI1, IDS, IFI16, IFNAR1, IGFBP4, IGFBP5, IGFBP7, IGLON5, IKZF2, IL13RA1, IL1R1, IL1RAP, IL33R, IL6ST, ILF2, ILK, IMPDH1, INF2, INHBA, INSIG1, IQSEC1, IRAK1, IRF6, IRS2, IRX6, ITGA2, ITGA5, ITGA6, ITGA9, ITGAV, ITGB1, ITGB3, ITGB5, ITM2B, ITM2C, ITPR1, ITPR2, ITPR3, ITPRIPL2, JAG1, JAK1, JCAD, JHY, JUP, KARS1, KCNA2, KCNC2, KCNC4, KCNH6, KCNJ6, KCNJ9, KCNT1, KCTD16, KDR, KHNYN, KIAA0513, KIAA1671, KIF13A, KIF1A, KIF21A, KIF3C, KIF5A, KIFBP, KITLG, KLHDC8A, KLHL14, KPNA2, KRT7, KTN1, L1CAM, LACC1, LAMA4, LAMB1, LAMB2, LAMP1, LAMP2, LANCL3, LAPTM4A, LARP1, LDHA, LDLR, LGALS1, LGALS3BP, LGALS8, LGI2, LGI3, LGMN, LHFPL6, LIFR, LIMCH1, LIMK1, LIN7A, LIPA, LIPG, LITAF, LIX1, LMO4, LNPEP, LNPK, LOX, LOXL2, LPCAT2, LPP, LRATD1, LRIG1, LRP10, LRRC32, LRRC8A, LRRN1, LSS, LTBP1, LTBP2, LTBR, LUZP1, LUZP2, LY6H, LYL1, LYNX1, LYPD1, MADD, MAF, MAGED1, MAGEE1, MAML2, MANEAL, MANF, MAP1A, MAP1B, MAP1LC3A, MAP2K4, MAP7, MAP7D2, MAPRE2, MARCHF11, MARK1, MARVELD1, MAZ, MBLAC2, MBOAT7, MCAM, MCFD2, MCTP1, MCUB, MDH1, MDH2, ME1, MECOM, MEF2C, MEIS2, MET, MFN2, MFNG, MGAT4A, MGAT4B, MGLL, MGP, MGST1, MID1IP1, MKI67, MKX, MLF2, MLLT11, MMAB, MMD, MMP1, MMP10, MMP14, MMP16, MMP2, MMRN1, MMRN2, MMUT, MNMIP1, MOAP1, MOCS2, MORN4, MPC2, MPV17L2, MPZL1, MRPS15, MSMO1, MSN, MT-CO1, MT-ND5, MT-ND6, MTA3, MTAP, MTARC2, MTCH1, MTCH2, MTFR1, MTHFD1, MTHFD2, MTIF2, MTMR2, MTMR6, MTUS1, MUC3A, MVD, MVK, MVP, MX1, MYD88, MYH9, MYL12A, MYL12B, MYL6, MYLK, MYO10, MYO1C, MYO1E, MYO5A, MYO5B, MYOF, MYPN, NABP1, NACC2, NALCN, NANS, NAP1L2, NAP1L3, NAP1L5, NAPB, NARS1, NAV3, NCALD, NCDN, NCOA7, NCR3LG1, NCS1, NDRG4, NDST4, NDUFA12, NDUFB5, NDUFS2, NECAB1, NEDD9, NEFH, NEFL, NEFM, NEIL2, NEK7, NENF, NEUROG2, NFAM1, NFE2L1, NHERF1, NHSL2, NID1, NIPA1, NIPAL2, NIPAL3, NIPSNAP3B, NKAIN2, NLK, NMT1, NOMO1, NOS3, NOTCH1, NOTCH2, NPAS2, NPC1, NPM2, NPTX2, NQO1, NR2F2, NRCAM, NRDC, NRG1, NRIP3, NRN1, NRP1, NRP2, NRSN2, NRXN3, NSD1, NSDHL, NSF, NT5DC1, NT5E, NTNG2, NTS, NUCB1, NUDT16, NXPE3, OAT, OAZ1, OBSL1, OCIAD2, ODAD2, OGDH, OLFM1, OPA1, OPCML, OS9, OSBPL10, OSBPL8, OSBPL9, OSGIN2, OSTC, OXCT1, P2RX3, PAFAH1B2, PAG1, PAK1, PALMD, PAM, PANK1, PANK3, PAPSS2, PAQR7, PARK7, PARM1, PARP4, PARVA, PARVB, PBXIP1, PC, PCDH11X, PCDH11Y, PCLO, PCOLCE2, PCSK1N, PCSK2, PCYOX1, PCYOX1L, PCYT1B, PCYT2, PDE10A, PDE4B, PDE4DIP, PDGFB, PDHB, PDIA3, PDIA4, PDIA6, PDK3, PDLIM4, PDLIM5, PEA15, PEAR1, PEBP1, PECAM1, PELI2, PER3, PEX5L, PFN1, PGAP4, PGD, PGF, PGK1, PGM1, PGP, PGRMC1, PHACTR2, PHF11, PHLDA3, PHYHIP, PID1, PIEZO1, PIEZO2, PIK3IP1, PIP4P1, PIP5K1B, PIR, PIRT, PITPNA, PITPNC1, PITPNM1, PJA2, PKIB, PKM, PLA2R1, PLAAT3, PLBD2, PLCB2, PLCXD2, PLD1, PLD3, PLD5, PLEKHB2, PLEKHD1, PLEKHF1, PLEKHM2, PLEKHM3, PLOD1, PLOD2, PLPPR1, PLS3, PLXDC2, PLXNA4, PLXND1, PMP22, PMVK, PNMA1, PNMA2, PNMA3, PNMA8A, PNP, PNPLA3, PNPLA6, PNPLA8, PODXL, POU4F2, PPARGC1A, PPFIA2, PPFIBP1, PPIA, PPIB, PPP1CA, PPP1R11, PPP1R16B, PPP1R1A, PPP1R1C, PPP1R3B, PPP1R3D, PPP1R7, PRCP, PRDX1, PRDX2, PRDX5, PREPL, PREX2, PRKACB, PRKAR1A, PRKAR1B, PRKAR2A, PRKCA, PRKCD, PRKCZ, PRKD3, PRNP, PROCR, PROS1, PRPH, PRPS1, PRRG3, PRUNE2, PRXL2A, PSD4, PSMA4, PSMC2, PSMD1, PSMD14, PSMD2, PSMD7, PSMD8, PTCH1, PTGER3, PTGES3, PTGS1, PTGS2, PTH1R, PTN, PTPA, PTPN1, PTPN14, PTPRN, PTPRN2, PTX3, PVR, PYGB, QDPR, RAB11A, RAB11FIP2, RAB15, RAB29, RAB32, RAB33A, RAB3A, RAB3B, RAB3IP, RAB5A, RAB5B, RAB6A, RAB7A, RABGGTA, RADX, RALBP1, RANGAP1, RAP1GAP, RAP1GDS1, RAPGEF1, RAPGEF2, RAPGEF4, RASEF, RASL11B, RASSF3, RASSF5, RBM3, RCAN2, RCAN3, RCN1, RDH11, REEP1, REEP5, REST, RET, RETREG1, RETREG2, REXO2, RFK, RFTN1, RGS16, RGS3, RGS5, RGS7BP, RGS8, RHOA, RHOB, RHOC, RHOJ, RHOQ, RHOU, RIMKLA, RIMS3, RIOX2, RNASEL, RNF11, RNF125, RNF144B, RNF187, RNF213, RNF41, RNF7, ROBO4, RPH3A, RPN1, RPN2, RPP25, RPS6KA2, RRAGA, RRBP1, RREB1, RRM2B, RTL5, RTN1, RTN4, RUBCN, RUSC1, RWDD1, S100A10, S100A11, S100A16, S100A6, S1PR1, S1PR3, SAMD11, SAMD9, SAMHD1, SASH1, SAT1, SBDS, SBNO2, SC5D, SCAMP5, SCARA3, SCARB2, SCD, SCG2, SCG3, SCG5, SCN7A, SCN9A, SCOC, SCP2, SCRG1, SCRN1, SCUBE1, SDCBP, SDK2, SEC24D, SELENOI, SEMA3F, SEMA4A, SEMA4F, SERINC3, SERPINB1, SERPINB6, SERPINB9, SERPINE1, SERPINE2, SERPINH1, SF3B2, SFRP1, SFT2D2, SFXN3, SGCD, SGK1, SGSM1, SH3BGRL2, SH3BP4, SH3D19, SHANK2, SHC1, SHC3, SHC4, SHE, SHISA2, SHISA5, SHISAL1, SHKBP1, SHROOM4, SIGMAR1, SIPA1L1, SIRPA, SKOR2, SLC16A2, SLC16A3, SLC17A6, SLC1A5, SLC22A17, SLC25A1, SLC25A13, SLC25A15, SLC25A23, SLC25A3, SLC25A44, SLC25A5, SLC29A1, SLC2A13, SLC2A3, SLC2A6, SLC35F3, SLC36A1, SLC36A4, SLC38A2, SLC39A7, SLC4A4, SLC67A1, SLC6A15, SLC6A17, SLC6A6, SLC7A1, SLC7A11, SLC7A2, SLC7A5, SLC7A8, SLC9A1, SLC9A6, SLC9B2, SLFN11, SLFN5, SLITRK3, SMAD6, SMAD9, SMARCA2, SMIM10L1, SMIM10L2A, SMIM10L2B, SMPD1, SNAP23, SNAP25, SNAP91, SNCA, SNCG, SNTB2, SNTG1, SNX10, SNX17, SOBP, SOCS3, SOCS4, SOD1, SORCS1, SP100, SPAG1, SPARC, SPATA20, SPCS3, SPHK2, SPMIP5, SPOCK1, SPOCK2, SPRED1, SPRED3, SPRING1, SPRN, SPRY2, SPTBN1, SPTLC2, SQLE, SREBF2, SRGAP2, SRGN, ST6GAL1, ST8SIA1, STAB1, STARD4, STAT1, STAT3, STAT6, STEAP3, STK24, STN1, STOM, STXBP1, STYK1, SULT1B1, SUSD1, SUSD5, SV2A, SV2B, SV2C, SYAP1, SYNC, SYNE1, SYNJ2, SYNPO, SYP, SYT1, SYT11, SYT2, SYT9, SYTL5, TANC1, TAP1, TAPBP, TBC1D4, TBCA, TCF4, TCTA, TDRKH, TEK, TFPI, TFPI2, TGFB1, TGFBI, TGFBR2, TGM2, THBS1, THY1, TICRR, TIE1, TIMELESS, TIMM10B, TIMM17A, TIMP1, TINAGL1, TIPE3, TKT, TLL1, TLN1, TLNRD1, TLR4, TM4SF1, TM7SF2, TMBIM1, TMCC2, TMED3, TMED5, TMED8, TMEM117, TMEM120A, TMEM123, TMEM132B, TMEM132D, TMEM132E, TMEM151A, TMEM169, TMEM170B, TMEM176B, TMEM200C, TMEM233, TMEM245, TMEM35A, TMEM47, TMEM59L, TMEM65, TMEM70, TMEM97, TMOD2, TMSB4X, TMTC1, TNFAIP1, TNFAIP8, TNFRSF10B, TNFRSF10D, TNFRSF1A, TNFRSF9, TNIP1, TNR, TOMM40L, TOP2A, TP53I3, TP53INP2, TPD52, TPGS2, TPI1, TPM2, TPPP3, TPRG1L, TRAF7, TRAK2, TRH, TRIL, TRIM2, TRIM21, TRIM25, TRIM5, TRIM58, TRIM69, TRIP10, TRNP1, TRPC5, TRPM6, TRPM8, TRPV2, TSC22D3, TSPAN13, TSPAN14, TSPAN5, TSPAN9, TTC39A, TTC9, TTL, TUBA1A, TUBA1B, TUBA1C, TUBA4A, TUBB4A, TUBB4B, TUBB6, TXNRD1, TYRO3, UAP1L1, UBASH3B, UBQLN1, UCHL1, UCP2, UHMK1, UNC13A, UNC13B, UNC5B, UNC5C, UNC5D, UQCRC1, UQCRQ, USP14, USP32, USP35, USP5, UST, UTRN, UTS2B, VAMP1, VAMP4, VARS1, VAT1, VAT1L, VCP, VDAC3, VEGFB, VEPH1, VIM, VPS35, VSNL1, VWA1, VWA5A, VWC2L, VWF, WARS1, WASF3, WIPF3, WIPI1, WSB2, WWTR1, XK, XPOT, YAP1, YARS1, YBX3, YWHAB, YWHAH, ZC3HAV1, ZCCHC12, ZDHHC23, ZDHHC9, ZFHX3, ZMAT3, ZNF469, ZNF521, ZNF804A, ZNF853, ZPR1

Column: 41598_2021_81933_MOESM4_ESM.xlsx-DE_genes_-_downregulated-Unnamed_1
Caption: Supplementary Table 2
Genes (949): ABCA5, ABCB1, ABCC5, ABCG1, ACAP3, ACKR1, ACSF3, ACVR2A, ACVR2B, ADAM8, ADAMTS10, ADAMTS16, ADAMTS7, ADGRA2, ADGRB1, AFAP1, AFF4, AGBL4, AGO1, AGO2, AGO3, AGO4, AHCTF1, AHDC1, AHI1, AKAP1, AKAP9, ALDH8A1, ALMS1, AMH, ANAPC4, ANGEL2, ANKRD10, ANKRD12, ANKRD27, ANKRD36, ANKRD36B, ANKRD36C, ANKS1B, ANKS3, ANOS1, AOPEP, AP1G2, ARC, ARGLU1, ARHGAP12, ARHGAP20, ARHGAP27, ARHGAP32, ARHGAP33, ARHGEF1, ARHGEF40, ARID1B, ARK2C, ARPP21, ARRDC3, ARRDC4, ASH1L, ASIC4, ASXL2, ATAD2B, ATAD3B, ATAT1, ATG16L1, ATN1, ATP13A3, ATP6V0A2, ATP9B, ATXN7L2, AUTS2, AXIN2, B3GAT1, B4GALNT3, BACH2, BAHCC1, BAHD1, BAIAP2, BAZ2B, BCL11A, BCL11B, BCL2L11, BCOR, BCORL1, BDP1, BEND5, BHLHE41, BLM, BMP2, BNC2, BNIP3L, BPTF, BRD1, BRD9, BRINP1, BRWD1, BTBD3, BTNL9, C11orf96, C13orf46, C14orf132, C21orf91, C2CD5, C2orf68, C5orf34, C8orf82, CACFD1, CACNA1A, CACNA1D, CACNA1H, CADM1, CADM3, CAPN15, CARD9, CASZ1, CATSPER2, CATSPERG, CBX1, CBX2, CBX4, CCDC14, CCDC146, CCDC180, CCDC40, CCDC57, CCDC66, CCDC7, CCDC78, CCDC85C, CCDC88A, CCDC88C, CCDC93, CCNL1, CCNL2, CCSER1, CD2AP, CD44, CD83, CDH11, CDH20, CDH24, CDH6, CDH7, CDK12, CDK13, CDRT4, CELF1, CELF3, CELSR3, CENATAC, CEP131, CEP162, CEP192, CEP295NL, CEP78, CEP95, CERS5, CFAP251, CFAP46, CFAP91, CHD1, CHD7, CHD9, CHLSN, CHRDL1, CHRNA10, CHST1, CIRBP, CITED2, CLCN2, CLK1, CLK4, CLOCK, CNKSR1, CNKSR2, CNOT6L, CNTN4, CNTNAP4, CNTRL, COL11A2, COL25A1, COL7A1, COXFA4L2, CPAP, CPEB2, CPLANE1, CPSF4, CPSF6, CREB1, CREB5, CRTC1, CRTC3, CSMD2, CSPP1, CTDSPL2, CTNNAL1, CUX2, CXXC4, CYP26B1, CYP3A5, DAAM1, DAB1, DACH1, DCBLD2, DCC, DCHS1, DCUN1D4, DCX, DDX17, DDX20, DDX31, DDX39B, DDX3Y, DEK, DGCR8, DGKZ, DHRS3, DIP2A, DLG5, DLL1, DMPK, DMTF1, DNA2, DNAH14, DNALI1, DNMT3B, DOT1L, DPP10, DPYD, DRAXIN, DRC4, DRD2, DROSHA, DSCAM, DSEL, DTNB, DUSP16, DUSP4, DUSP9, DYNC2H1, DZIP1, EBF1, EDRF1, EFHC1, EFNA5, EGR1, EGR2, EGR3, EGR4, EID1, EIF2AK3, ELAVL4, ELFN1, ELK4, ELOVL2, EML6, EN2, EP300, EP400, EPB41, EPB41L5, EPC1, EPHA7, EPN2, ERBIN, ERICH1, ERVK3-1, ESCO1, ESF1, EVL, EXD3, EYA1, EZH2, F7, FAM13B, FAM163A, FAM53B, FBN3, FBRSL1, FGD6, FGF9, FGFR4, FILIP1L, FJX1, FLRT1, FLRT3, FMNL3, FNBP4, FNDC5, FOSB, FOSL2, FRAS1, FRYL, FSTL4, FUT9, FYN, G2E3, GADD45A, GAL3ST4, GALNS, GALNT16, GARNL3, GEM, GFPT2, GFRA1, GGA2, GIGYF1, GJC1, GLB1L2, GLIS2, GNB1L, GNB3, GOLGA8A, GOLGA8B, GPATCH8, GPBP1, GPC6, GPCPD1, GPRASP1, GPRIN3, GREB1L, GRHL1, GRIK3, GRIN2B, GRIP2, GRIPAP1, GSDMB, GUCY1A2, H2AC25, H2BC5, HDAC5, HDAC8, HECTD2, HIC1, HIC2, HIPK2, HIVEP2, HIVEP3, HMGB1, HMGN1, HMGN2, HNRNPA1, HNRNPA2B1, HNRNPH1, HOMER1, HOOK1, HOXA1, HOXB2, HOXB3, HOXB5, HOXB7, HOXB8, HP1BP3, HPX, HRK, HSD17B6, ICE1, IER5, IER5L, IGDCC3, IGF2BP2, IKBKB, IL18BP, INTS6, INTS6L, INTU, IRX2, ISL2, ITFG2, JMJD1C, JUN, KALRN, KANSL1, KAT6A, KAT6B, KATNA1, KBTBD2, KCNAB1, KCND1, KCND3, KCNIP1, KCNIP2, KCNJ12, KCNN1, KCNQ3, KCTD12, KDM3A, KDM5B, KDM6B, KDM7A, KHDC4, KIAA0232, KIAA0753, KIAA1217, KIAA1328, KIAA1549L, KIAA1958, KIF26A, KIFC2, KIN, KIRREL1, KIT, KLF10, KLF12, KLHDC4, KLHL13, KLHL21, KLHL29, KMT2A, KMT2B, KMT2C, KMT2E, KMT5B, KRIT1, L3MBTL1, LAMA5, LARP1B, LAS1L, LATS1, LCORL, LDLRAD4, LENG8, LHFPL2, LHX4, LMNB1, LMO1, LRCH1, LRP1B, LRP6, LRRC37B, LRRC49, LRRC7, LRRN3, LUC7L, LUC7L3, LYPLAL1, LZTS1, MACROH2A1, MAGI2, MAML1, MAP3K14, MAP4K2, MATR3, MBTD1, MCHR1, MCM7, MCTP2, MDGA1, MDM4, MED13, MED13L, MED17, MEIS1, MEX3A, MGA, MICAL1, MICALL2, MID1, MIDEAS, MIDN, MLLT6, MLXIP, MLYCD, MMP17, MOK, MPPED2, MRNIP, MSI2, MTCL1, MTMR12, MTRR, MUC20, MYO19, MYO1B, MYO6, MYT1L, N4BP2L2, NAA16, NAB1, NAB2, NASP, NBPF1, NDST3, NEDD4L, NELL1, NETO2, NEU3, NEXMIF, NFASC, NFIA, NFYB, NHLRC2, NIN, NINL, NKTR, NOC3L, NOL4L, NOL8, NOP58, NOVA1, NOVA2, NPHP4, NPTX1, NR4A2, NR4A3, NREP, NRG3, NRIP1, NSD2, NSD3, NSG1, NTN1, NTRK2, NTRK3, NUP188, OBI1, ODC1, ODF2, OGA, OGT, OLFML2B, ONECUT2, P3H3, PAIP2B, PAPPA2, PASK, PATE2, PATJ, PAXBP1, PCDH1, PCDH7, PCDH9, PCDHGA12, PCF11, PCM1, PCSK7, PDCD4, PDCD7, PDE1A, PDE7A, PDE9A, PDGFA, PDIA2, PDIK1L, PDLIM3, PDZRN3, PEAK1, PELI1, PER1, PER2, PGM2, PHC3, PHF13, PHF2, PHF20L1, PHF21B, PHIP, PHRF1, PIK3R1, PKD1, PKD2, PKDCC, PKHD1, PKNOX1, PKP4, PLAGL2, PLEKHA5, PLEKHA6, PLEKHG3, PLEKHH1, PLXDC1, PLXNC1, PMEPA1, PMM2, PNISR, PNN, PNPLA7, POGZ, POLE, POMT1, POTEF, POU2F1, POU2F2, POU3F1, POU6F2, PPFIA1, PPIL4, PPP1R10, PPP1R13B, PPP1R17, PPRC1, PRH1, PRIMA1, PRKCE, PRKG2, PROM2, PRPF39, PRR14, PRSS12, PRSS53, PSMG4, PTCHD1, PTPN2, PTPRK, PURA, PWWP2A, PXDN, PYGO1, QRICH2, QSER1, QTMAN, RAB11FIP3, RAI1, RAI14, RALYL, RANBP17, RAPGEF6, RARA, RARB, RASA2, RASGEF1B, RASGRF1, RBAK, RBM12, RBM12B, RBM14, RBM15, RBM25, RBM26, RBM33, RBM39, RBM5, RBM6, RCOR3, RECQL4, REL, REM2, RERE, RESF1, REV1, REV3L, RFC4, RFX3, RGS10, RHBDL3, RIMBP2, RIMKLB, RLF, RNF144A, RNF24, RNF38, RNPC3, ROCK2, RPGRIP1L, RRAGD, RRP1, RRP1B, RSBN1, RSKR, RSPO3, RSRC2, RSRP1, RUNX1T1, RXRA, RYK, SAFB, SAFB2, SALL3, SAMD4B, SBF2, SBK1, SCAF8, SCAPER, SCD5, SCN1B, SCRT1, SDK1, SEC31B, SEMA3C, SEMA6B, SENP7, SEPTIN2, SERTAD2, SERTAD4, SETBP1, SETD1B, SETD2, SETD6, SEZ6L, SF1, SF3A2, SF3B1, SFPQ, SFSWAP, SH3PXD2A, SH3YL1, SHANK1, SHOX2, SIPA1L2, SIRT7, SIX4, SKAP1, SKIL, SLC16A6, SLC16A9, SLC1A2, SLC24A4, SLC25A29, SLC2A11, SLC35F5, SLC44A5, SLC45A2, SLC4A10, SLC4A7, SLC6A8, SLC8A1, SLC8A2, SLC9A9, SLF2, SLFNL1, SLITRK4, SLITRK5, SLMAP, SMAD1, SMARCC1, SMARCE1, SMC5, SMC6, SMPD3, SNAPC4, SNCAIP, SNRNP70, SOCS6, SORBS2, SOWAHC, SOX1, SOX11, SOX4, SOX5, SOX8, SPAG5, SPECC1, SPEN, SPMIP6, SPTB, SREK1, SRRM3, SRSF10, SRSF4, SRSF7, SSBP3, SSTR2, SSX2IP, ST3GAL3, ST6GAL2, ST6GALNAC5, ST8SIA2, STAC3, STARD9, STK10, SULF1, SUN1, SYN3, SYNE2, SYT14, TAF1A, TAF1D, TAF4, TAFA1, TARBP1, TBCD, TBX15, TCERG1, TCF3, TCF7, TCF7L2, TENM2, TENM3, TENT4A, TET1, TFAP2E, TFR2, TFRC, THAP12, THOC1, TIA1, TIAM2, TIGD7, TJP1, TLE3, TMC3, TMEM131, TMEM255A, TMEM67, TNC, TNFRSF12A, TNRC6A, TNRC6B, TNRC6C, TNXB, TOP1, TOP2B, TOP3A, TOX2, TRA2B, TRIB1, TRIB2, TRIM24, TRIM33, TRIM71, TRIM9, TRIT1, TRMT11, TRMT13, TRPM7, TRPS1, TSGA10, TSHZ1, TSHZ2, TSHZ3, TSNARE1, TSTD2, TTC14, TTC17, TTC21A, TTC28, TTC7A, TTLL3, TUBE1, TUBGCP6, TULP4, TUT4, TVP23C, TXNIP, UBAP1L, UBE2QL1, UBN2, UBR5, UBTF, UGGT2, UNC5A, UNC79, UPF3A, URB2, USP10, USP3, USP36, USP49, USP53, USPL1, UTP23, UTY, VARS2, VCAN, VSTM2B, VWA5B2, VWA7, VWCE, WAPL, WDR27, WDR43, WDR90, WNT2B, WTIP, XYLT1, YJEFN3, YPEL1, ZBTB20, ZBTB21, ZBTB35, ZC3H6, ZCCHC14, ZDHHC11, ZDHHC17, ZEB2, ZFP37, ZFP69B, ZFTA, ZIC2, ZIC5, ZMAT1, ZMYM2, ZNF10, ZNF12, ZNF121, ZNF124, ZNF135, ZNF14, ZNF141, ZNF146, ZNF226, ZNF250, ZNF26, ZNF264, ZNF268, ZNF274, ZNF276, ZNF281, ZNF292, ZNF326, ZNF382, ZNF395, ZNF398, ZNF418, ZNF431, ZNF439, ZNF440, ZNF441, ZNF445, ZNF462, ZNF493, ZNF503, ZNF506, ZNF518A, ZNF528, ZNF548, ZNF549, ZNF551, ZNF577, ZNF586, ZNF587B, ZNF594, ZNF597, ZNF608, ZNF614, ZNF616, ZNF638, ZNF649, ZNF655, ZNF678, ZNF688, ZNF697, ZNF703, ZNF706, ZNF708, ZNF772, ZNF780B, ZNF782, ZNF786, ZNF789, ZNF79, ZNF804B, ZNF827, ZNF83, ZNF84, ZNF841, ZNF880, ZNF891, ZNF892, ZNF91
